Paper: PMC6018622
Source: Rummagene, which extracts columns of genes from supplementary tables. Genes are given as human symbols even where the study used another organism, and not in the table's order.

Column: mmc2.xlsx-KO_vs_WT-Symbol
Caption: were over-expressed and 142 were under-expressed (adjusted p-value <0.05) in sSURF1−/− vs. WT animals (**Supplementary Table S4**)  Supplementary Table S4Differential expression of genes evaluated using DESeq2
Genes (162): AASS, ABI3BP, ABRA, ACADS, ACADVL, ACER2, ACOT7, ADH1C, ADIPOQ, AGMAT, AGO4, ANGPTL4, ANKRD23, ANKRD34A, ANKRD44, ANXA13, AQP4, ART1, ART5, ATP5MC1, ATP5MC3, ATP5MG, ATP5MK, BCAT1, CDH23, CHCHD10, CILP2, CNTLN, COL14A1, COQ10A, COX4I1, COX5A, COX5B, COX6B1, COX6C, COX7A1, COX7A2, COX7B, COXFA4, CPA4, CR2, CRABP2, CRAT, CREB3L4, CRYAB, CXCL16, DBI, DBNDD2, DDN, DMAC1, DNAJA4, ECI1, EXTL1, FABP3, FBP2, FGF10, FHL3, FLYWCH1, FNDC1, G0S2, GLRX, GNAT2, GPX2, H2AC20, HK2, HOMER2, HR, HSPB3, HSPB8, HTATIP2, ID1, IER3, IGSF10, IL33R, INSRR, KCNC4, KCNK3, KIAA0408, LBP, LDHB, LRRC8D, MASP1, ME1, MFRP, MMP25, MPC2, MPV17L2, MRPS17, MT1A, MYH6, MYL6B, MYL9, NDUFA1, NDUFA2, NDUFA3, NDUFB5, NHERF1, NPSR1, NQO1, NRCAM, NUDCD1, OAS1, OLFM1, P2RX5, PAPPA, PCDHB8, PDE3B, PEG10, PEX11A, PI15, PIR, PLIN1, PLIN2, PLIN4, PLP1, POSTN, PPP1R1A, PPP4R4, PRDM5, PRKX, PRR18, PRUNE2, RBP7, RHOBTB2, RIPPLY1, RNF207, ROS1, RPLP2, RYR3, S100A12, S100A8, S100A9, SBK1, SCAPER, SCN1B, SCN3B, SCN5A, SDF2L1, SELENOW, SEMA3A, SERTAD1, SLC15A2, SLC25A34, SLC38A4, SLC6A13, SLPI, SORD, SPHKAP, SRXN1, ST8SIA4, STC1, TDRD12, TMEM229B, TNFRSF11B, TOB1, TSTD1, TXN, UCP3, VAMP5, WNT2, ZFAND2A, ZFP57
